Source: Rummagene, which extracts columns of genes from supplementary tables. Genes are given as human symbols even where the study used another organism, and not in the table's order.

Genes (12): CCL1, CCL2, CCL25, CCR2, CCR8, CCR9, CLEC4F, CXCL1, CXCL2, IL6, MMP12, MMP9
Column: 41419_2021_4204_MOESM1_ESM.docx-0-Gene_symbol
Caption: and western blotting. They exhibited typical exosome-like round morphology, as observed by TEM (Fig. S**1A**)  Supplemental Material

Paper: PMC8551237
